Paper: PMC4064514
Source: Rummagene, which extracts columns of genes from supplementary tables. Genes are given as human symbols even where the study used another organism, and not in the table's order.

Column: 1824-7288-40-55.nxml--Genes
Caption: inherited disorder of connective tissue characterised by hyperextensible skin, joint laxity, and easy bruising [162,16**3**]  Causes of Ehlers-Danlos syndrome, genes involved, location, inheritance, and gene productCOL5A29q34.317q21.33COL5A1TNXBCOL3A1-PLOD1COL1A1COL1A2ADANTS2
Genes (16): FBN1, ATP7A, PHEX, RUNX2, NOTCH2, ATP7B, ALPL, GORAB, TNFRSF11B, CASR, LIFR, SBDS, CBS, MMP2, TNFRSF11A, LRP5

Column: 1824-7288-40-55.nxml--Gene
Genes (7): COL3A1, COL1A1, COL5A1, COL5A2, TNXB, PLOD1, COL1A2
